Paper: PMC3157336 (part 1 of 3)
Gene lists read by software from the paper's tables and supplementary files (Rummagene). Names were converted to human gene symbols, whatever the organism studied; row order is not kept.

Column: pone.0022519.s002.csv--Target
Caption: on the examined miRNAs, kinases and TFs as well as their interactions (Files S1, **S2**)  miRNA-target associations. The File S2 contains the transfecting miRNA target genes including TFs, kinases and other differentially regulated miRNA target genes. For more details see File S1.(CSV)  Click here for additional data file
Genes (1759): EYA1, STARD4, CRK, CA2, TSEN15, GATA2, SH3BP4, VRK1, ADAMDEC1, STX5, PLEC, PTGER2, RSPH1, FFAR3, GABRB2, SNX15, GPM6A, LFNG, SH2D1B, ZNF626, SDR16C5, ASB5, LRRC58, SMURF2, RASGRP1, NIPA1, PNMA1, ERRFI1, COL3A1, GDF5, NASP, NACC2, PUS7L, CDA, HIRA, LGI1, NTRK3, OASL, MRPS10, GDI2, LDLRAD4, TXNIP, STXBP4, EIF4EBP2, NMNAT3, CSNK1D, GLIPR2, NGF, CDCA7L, RGS18, CDH8, OLIG1, DNM1, GALNT7, CPA4, LATS1, RAD21, INSIG1, DDI1, SLC29A1, KIF5C, TBCCD1, RTN4, TRMT2B, DCAF17, CAND2, ERLIN1, EPM2A, ERAP1, ABHD14B, CDH1, PPTC7, AKTIP, GNA13, MAPK1IP1L, MEOX1, FHL5, MAPK6, DSG2, PDE10A, STMN1, SPINT2, IL2RB, ESRP1, BNC2, SPIB, CDC27, COLEC10, TMEM132D, NCF4, GABPA, SLC13A1, WWP1, ASPH, RUNX1, PON1, MRPS35, UBQLN1, TYK2, RBM14, NME5, PHLDA1, IFT70A, SERPINE1, UACA, CCDC198, MPDZ, KCNJ13, TPGS2, RAD50, SLK, GLP1R, MITF, SINHCAF, RAB8A, AGTR1, LYAR, FGFRL1, ROBO1, HMGN4, ANO1, ELF3, TFEB, SIRAL1, SACS, FNDC3B, DERA, PAQR3, TRA2B, TCIM, IFI44, PTK2, SHISAL1, DYNLT1, SOX9, GUCA1A, MALL, YTHDF3, XPO7, ZNF667, TENM4, MAPK8, TMUB1, PAPSS1, ZNFX1, TEKT3, TUBB2B, PCDHA9, MET, KCNA5, ADGRL2, CERS5, GNPDA1, RPS6KA4, ZNF514, IAPP, MAGI1, GAREM1, HHAT, XBP1, GSTM4, DOK1, TSEN34, VRTN, P2RX4, PPP1CC, SEC22B, INPP4B, MECOM, CTPS2, ANLN, FAM81A, NDRG1, EPB41L2, SPRED1, DAPK1, ZNF302, KLF9, SRF, SS18, OBI1, KLHL4, CAPZA1, MAP1LC3B, PODXL, E2F1, GCSAML, ERAS, TP53RK, ODC1, ANXA3, KLF15, INSM2, CHRNA9, DOK7, SIDT2, RFLNB, MYOZ1, STEAP2, ARNT, G6PC3, TRIB3, CALU, TOMM34, PDE3A, TRIM23, CDK9, EMILIN2, FAM117B, ARFIP1, FBXO27, HSPA4L, SUV39H1, IL7, THEM6, C3orf52, PXN, FGF1, TENT5A, LYLDT1, ITPK1, PCYOX1, MTURN, RO60, OSTM1, SNN, MKX, CDK2, TMTC3, FEM1C, DSC3, ALKBH6, MAP3K7, LITAF, NIBAN1, YRDC, JAM3, EGF, CTDSP2, ADISSP, DNAJB1, TMED2, FDFT1, RC3H2, BGN, PRG4, SCRIB, BDNF, HPD, B3GALNT1, SLC50A1, NKX2-1, TFAP4, HINT3, PJA2, ADRA2A, DPYSL3, EPHB1, KDSR, PAQR8, GLI3, DNAJB9, TRPA1, TMEM109, OSBPL11, TFAP2B, ZNF711, CLDN3, RSL1D1, FANCC, SIX5, PDGFRA, SNRK, CLASP1, HUWE1, RSPO3, LUM, CLDN2, MX2, GNG7, CYFIP2, PALM2AKAP2, PLXDC1, SPRY4, ZNF91, CREB1, COPS2, SMARCAD1, CYB5B, ZPLD1, GAS2L1, SLC44A2, AAK1, TLNRD1, DEUP1, XK, PRKDC, THOC2, CDK5, CCND1, KIRREL2, PCDH10, NPR3, IL19, CALM1, MS4A2, DSEL, NAPG, ATAD1, PCDHA7, EHD1, NONO, PRSS23, EMP1, EMILIN3, FANCA, NRAS, COL21A1, LENG8, ZBTB34, LPGAT1, SLC30A8, CD80, MAPK13, DMXL2, TMEM163, PLCXD3, ZC3H7B, EDN1, ZDHHC6, CEMIP2, KCNA1, ADAM10, PDP1, DUSP6, ZMAT3, FLNC, ENC1, P4HA2, UHRF1, BICD2, GNL3L, OTUD7B, TMSB4Y, VPS26A, MYBL1, CBR1, SDF2, HLCS, PDE7B, ADA, MYB, HMG20A, WASHC4, NECAB1, LMNB2, SLC43A1, PGRMC1, ETV5, MYLK, EI24, MST1R, CA10, KCTD3, TOPORS, MMP1, THBS2, HAL, LONRF1, DAZAP2, RPRD1B, ZNF785, KLRK1, RND3, TP53INP1, GPR137B, BIRC6, CDCA4, S100A2, PUDP, NFIB, C1orf21, TRIP13, KDM1B, GAS2, NPTXR, STK40, SPTSSA, HLF, MAPK11, LGR4, RHOJ, ALDH1A3, AMIGO2, ABCA12, SGCD, RS1, MC2R, PLEKHA3, ACOT7, STRIP2, ARHGEF39, KCNMA1, SPTBN1, CSH2, TGIF2, SLC35A4, CNDP1, NEGR1, FKBP10, MTR, DNTT, ADAT2, B4GALT1, STK3, MAPK4, CHST6, CSRP1, CLIC5, PRSS35, FBN2, GMFB, ESR1, GFPT1, NOL10, METTL9, BET1, TP53INP2, NUDT15, HACE1, SLC26A2, RICTOR, G2E3, SGMS1, OPALIN, NR3C2, NDC1, ENTREP3, FNDC4, MRPS2, PXDN, RPIA, H2BC21, CLIP2, LMAN1, GABRA3, RPS27L, TAGLN, NOB1, SMARCD1, TNFSF9, PPP5C, RNF144A, CTDNEP1, PDE1A, GTF3C2, TENT5B, PDGFC, REL, SPIRE1, GH2, CLDN12, CHST1, ZHX1, LIN7C, NF1, CAP1, EDDM3A, MAGT1, SQLE, MEF2A, LOX, ZZEF1, NHLH1, HEPACAM, USP47, IL1RAP, KISS1R, PLAG1, TPRG1L, OSR2, FKTN, CHST2, FBLN5, GFM2, CXCL2, TTC39C, CTNNA1, DCBLD2, ST6GALNAC4, COX6A1, APOBEC3G, API5, ZDHHC2, SUDS3, PTBP2, CR1, C1GALT1, GATA3, DLG5, AUH, DAND5, MYCN, FOXE3, REEP1, NXT2, HSD17B13, ATP10D, NHERF1, SLC24A4, YWHAH, FEM1A, DOCK10, FBXO45, GYPC, SLC5A7, PTGIS, PGCKA1, PLAU, ELF5, CTSE, CYP1B1, NUP210, FADS1, OAS2, BMF, ANGPTL4, ALDOC, CDCA5, MPZ, KCNJ16, PPP1CB, NCBP1, RBM4B, CASC3, CSNK1A1, SLC22A3, MAPK3, PLAAT4, SLC12A2, FYTTD1, GPX3, NHERF2, DNAAF6, SGK1, ZNF700, NECAP2, NR2E1, PGAP4, CCNE2, ZNF790, HAUS5, MTFP1, HS6ST3, PCDHA4, CD1E, SLC13A3, MAPRE1, LZTFL1, NXPH1, PPAT, FAR1, CDH2, ZNF582, FLI1, PPM1E, MINK1, SLC9A1, NEFL, CSNK2A1, OGN, GFRA4, LMAN2L, MCHR1, GALNT18, CORO1C, ZNF28, IQGAP1, TXLNB, FZD10, MAFB, DSG3, CPNE3, MAP3K8, MCM10, KLHL24, SESN2, PDZD2, TFCP2L1, FAM167A, SOX17, SIDT1, ZNF148, CXCL14, SH3BGRL3, LCOR, ROCK2, AKAP8, CAMK2A, CTSA, HELZ2, TNFAIP3, DDIT4, ATRAID, RANBP6, SEC61A1, HOXA10, PCDH7, CLINT1, USP15, SCOC, INHBE, LRP11, SLC12A8, HOXA7, AGTRAP, PTPRN2, CEACAM1, POM121, UBE2E2, PRKG1, AKR1C1, SYT11, PLEK, DEGS1, TRIM58, CBFA2T3, SLC25A3, TRAPPC4, LCA5, OAS1, CNST, CITED2, RBSN, TK1, DDB2, PIGS, TASL, SLC26A7, RBM22, SZRD1, TCF7, IL6ST, NFKB1, LRRC2, CXCL10, PCDHB7, FBN1, PDLIM5, N4BP3, TRAM2, HRH4, IL17RD, RASSF6, FAM234A, FGD2, CTSF, SOX11, FLNB, IL20RA, GAPT, SP7, CTNND1, ARHGDIA, DBNDD1, GBA2, RAI2, MAP2K1, LAMP3, MACROH2A1, HTR1D, CHCHD7, RIMS1, NR1D2, TSLP, P2RX6, MYO1D, CASP7, KIF6, CLIC4, CASR, AKR1B10, FAM153A, UGCG, ZSWIM5, CKAP4, THBS1, KIF20B, DNAJC6, HTR4, UGDH, CTDSPL, SP1, QDPR, CXCL3, SLC2A3, CNN2, SLC7A5, DCLK1, NSF, SFT2D1, TMEM47, ATP2B1, SIRPG, TMOD1, SLX4, MYH1, GPR158, TWF1, JAK2, RBM15B, FMOD, NOTCH2, TRIM38, RPS6KA3, ELOVL4, PHYH, ULBP2, CD1D, SMCO4, NTRK2, GNAI2, PHF19, RIPK1, ASCC3, SLC52A2, ASNSD1, USH1G, TLN1, LONRF2, NR4A2, RTL3, MYEOV, ORAI3, ACLY, TTLL2, GLRB, COPS7A, RORB, PGM2L1, ZCCHC2, CDC37L1, ZNF100, TAFA5, ZNF185, GNG13, AP1S3, RAF1, MYO15A, SELENOS, SLC16A10, FASN, IGF2R, TAGLN2, PDGFRB, GRIA2, OTULINL, DNAAF4, ASPN, ABCC6, USP18, RPS6KB1, PHTF2, NKX3-2, DUSP22, PDZRN3, FOXC1, ADGRG1, FAXC, SPRYD3, CFAP263, EEF2K, CDC7, CAMK2G, ABLIM1, SENP2, DUSP9, MAP10, RHOA, UNK, YY1, CDK5R1, FRMD6, SLC5A12, NPY2R, DMRT3, BCAT2, MPV17L2, TIMP4, KLF4, CHCHD6, SCG5, COLGALT1, EIF2AK2, TIGAR, CLPB, ATP6V1B2, NAA50, CHST14, FGF5, RAX, COX7A2, BBOF1, YES1, C1orf115, FOXL2, GABRA5, ANKRD28, PSKH1, AASDHPPT, DHCR24, ATF3, SLIT2, TPK1, XXYLT1, ATP6V1C1, PNRC2, ADCY1, CSTF2T, CHRNA5, SPI1, SHISA2, ZER1, PREX1, C1D, NFAT5, SH3RF2, UNC13C, C1orf210, LMO2, GSE1, PRIMA1, DIPK1A, KLHL28, PRELID1, NCEH1, TRAPPC3, PRKCI, SP8, ZNG1A, IYD, SLC4A10, HOXA3, SHOC2, PLEKHB2, FNBP1L, ADAMTS1, ABITRAM, MLPH, RRP1B, IFT88, ZYX, PRKCA, DNAAF5, CDKN2A, VIRMA, GAL3ST3, MAU2, CCT2, CBY1, ELF4, TMIGD1, APBA3, NOG, ELOVL5, CADM1, NCKIPSD, PCDHA6, PPP1CA, PCDHB4, PIK3R1, SV2A, CTHRC1, PDE8B, CYP2U1, HOXC10, TLR4, SLC19A3, FAM114A2, RIMS3, ABHD12B, CNTNAP2, ABCE1, ATG9A, LRP2, ZNF771, PHKA1, HMGA1, CAMSAP2, NALF2, SOX5, FERMT1, ZDHHC16, PTPRC, KCNJ15, GLUL, SLC4A7, SIX4, GLRX5, HNF4A, CREG2, SLC19A2, CPSF6, TIMP2, BLOC1S2, ADAM22, KPNA1, CAB39L, BEND4, POLR3F, PDSS2, WEE1, RNASE11, SNAI1, SCAMP5, MTRR, CD300A, ANXA4, TMEM64, NIBAN2, IKBKB, CKAP2, NAP1L1, PCDHA5, VPS4B, KLHL26, ZDHHC24, TMEM237, S100P, PTGR2, LYPD3, ZMYND11, BEX3, PAX5, FOSB, MTX2, PLSCR4, LRRN1, TAFA1, TBP, VSNL1, HEPH, ATP7B, TRAM1, NOTCH3, CLGN, CDK4, MIF4GD, ZNF33B, STAT2, LCLAT1, PAX2, GALC, TMEM65, MEP1A, TVP23B, CCN1, NPAS3, GPRASP1, NR3C1, ST8SIA4, RAB3B, CD86, TAX1BP3, TGFBI, POU4F2, UHRF2, FAM217B, DIRAS3, MYL9, ATP5PF, CNMD, ARL2, IL4R, ZWILCH, TMEM123, SKP2, TMEM33, MAX, SNED1, ZC3HAV1, LAMTOR3, PPP2R2C, PTPRN, PTHLH, JAK1, NKAP, SLC1A5, SEMA3C, IL1A, MCM4, CDC37, SLC39A11, NLGN4Y, ZCCHC24, TRIM6, FAM168A, CRTC3, NPTX1, IRF2, MSN, LRIF1, UBE2L6, RPP30, ABL1, GPX2, AHR, CDV3, LASP1, ZFP28, NTN1, TEAD1, HCRTR1, NEK5, TMED7, TAF7L, COL6A3, AHI1, PCDHB9, TSPAN13, VAT1, TRIM47, TMPRSS11D, CSDC2, FBXO28, NRSN1, TTYH3, HIPK2, GAN, CSNK2A2, DLL1, ABLIM3, PCLAF, SLC17A5, EEIG1, EDEM3, ELOA, ARHGAP18, FCGR2A, QNG1, CNIH2, SHC4, VAMP2, RBM24, FZD4, RCAN1, HTR1F, C1orf198, IER3IP1, ZNF143, SRD5A2, OXGR1, FZD1, ELL2, S100Z, SLC4A8, GOSR1, PTGS1, TBC1D13, TMEM184B, PCDHA3, ADRB2, BCAS2, NBN, PCDHAC2, MEGF6, GBP4, SAMD9, DVL1, AMMECR1, PIERCE1, ARL6IP1, MEX3B, MYH9, KCNK3, ENSA, TUBA1A, THSD7A, SLC25A22, TBL1XR1, REG4, DPYSL4, ZNF516, IL23R, ADAP2, HMGA2, TMTC2, MGAT4A, BMP3, MFAP3L, RNF19A, MYOCD, MDFIC, PGAP6, STX1A, CARM1, ZNF431, NME4, RNF38, COL11A1, NOAZFP, MXRA5, ACTC1, FOXO3, HIPK1, SURF4, ATP6V1G1, ANP32A, CHAMP1, LZTS1, CLPP, KCNN4, UHMK1, MMGT1, FOXF1, MFAP5, BOD1, GRAMD1C, SUCO, PCSK9, PCDHA11, NMD3, MORN4, OPRK1, NAA15, SERINC2, NAGPA, RNF44, GYS1, BCL11A, ADSS2, SLC12A5, NUDT12, TSPAN2, CD160, ARMC1, BRI3, CMTM6, GRIN2B, PPP1R11, ZSCAN31, LGALS12, CDK6, CTSZ, PLAUR, SERPINH1, PIK3R3, GTF2H1, TAFA2, PAFAH1B1, STAM, ZNF543, LRRK2, SNAP91, PRTFDC1, C9orf40, DNAJB6, CADPS2, SYT1, PLPP4, SUSD1, CDC23, LRRC15, NECAP1, CORO1B, USP3, ZIC5, SLC35F1, CPS1, TAF12, DUSP5, PEF1, SLC35F5, OPCML, ITM2C, DIP2B, CCNG1, TRIM55, TMEM87A, GLYATL1, GIMAP6, MIMS2, LRPPRC, GABRA4, RERG, ZNF623, TRMO, CUL5, ANO4, RFK, FOSL1, GOLT1B, SRD5A3, APOBEC3B, CANT1, POF1B, MAP2K3, STMN3, DCUN1D4, TNS4, GNAO1, CX3CR1, EPN2, ARRDC4, PRKD1, TFAP2A, NKX2-5, CTXN1, SLA, PBXIP1, TNFAIP6, PLPP3, RAP2A, SHCBP1, CNOT6, PHGDH, CXCL11, NEIL2, ITGA2, KNL1, FOXI1, RFWD3, TCF15, PCDHB3, OSMR, TGFA, NFE2, NPNT, DNAJB4, VBP1, NETO1, ACTB, TM9SF4, MCEMP1, PKM, FADS2, PCDHA13, SPOCK1, MEOX2, FAXDC2, PCDHA2, SIK2, EPDR1, CACNB2, SH3GL1, CHUK, KCNIP4, PITHD1, FOS, ANK3, GMNN, ELOVL7, PIEZO2, CDKN2B, ADCK1, DTX3L, SERPINA7, SRSF7, FURIN, RTL8C, ZBTB44, LPP, UTP15, HAS2, MIS12, ZC3H6, CSAG1, CAMK4, NUAK2, MYCT1, MXD1, FOXF2, CHAC1, ALDH1A1, RAB39B, KCNS3, TP53, TMEM9B, TCTN2, C1orf56, PNPO, IMPDH1, MAN2B2, POLR1F, PPL, FGL2, FLOT2, BCAT1, DYRK1A, ETV4, ADAM15, RIPK4, VTI1B, PHLPP2, CLEC11A, DMGDH, FKBP1A, RARS1, CXCL8, SNPH, PDIK1L, MAPK9, YWHAE, FAS, WDR25, DDO, SOX1, RPS6KA5, KIF5B, INPP5A, INTS6L, BNIP2, FGF23, SMS, FTL, ST6GAL1, FZD6, SIGLEC10, SCAMP1, OTULIN, FOXQ1, MTUS2, LRAT, FCMR, GPBP1L1, GON7, GLIS3, SEC62, SNRPD1, HMOX1, EVC, THUMPD1, PICALM, SLC12A1, DHRS13, CDC50A, RB1CC1, IL16, SCGB2A1, VASP, CERS2, FYB1, SLC25A31, SLC49A4, ID1, THAP2, APOL2, LRRC40, TAF5, PDP2, KLC2, HOXA5, CHTF8, STOM, F2R, SLC39A10, SPRY2, MYEF2, CEP135, TRIM25, EP300, KRTAP4-5, SLC1A1, TAB2, LIFR, SAMHD1, CEP55, UBAC1, ACVR2B, LIPG, SEC14L5, GRPEL2, ADGRG2, GNB4, RNF20, TMEM43, FAM234B, KHDRBS2, PPP2CB, EPCIP, RHOBTB3, SDCBP, ATP8B1, ATP7A, ANO3, KLHL5, HIF1AN, IFIT2, OPHN1, GCC2, KCTD16, ELK4, FSTL1, ANKRD1, HOXB4, RAB5C, PLB1, NLK, PRKACA, ARL3, TNFRSF19, SRSF12, DLST, RAB23, HDAC9, CNIH1, PVR, DOCK8, SOAT1, POLE3, PPP3R1, WDFY1, KIF21A, ZNF569, PSMD9, PSAT1, CFL2, TNFSF10, SNAP23, CYP24A1, KCNK2, YPEL5, SLC2A12, MCFD2, CCDC68, GBP6, MTHFD2, STAT5B, TXNRD1, MAMDC2, HSPA12A, STX16, PRKAA2, AOX1, AREG, MOCS2, ELK3, ZFP1, PRSS16, PIK3AP1, SFXN2, IKBIP, PMP22, TMEM181, BRI3BP, NBEA, TAFA4, ABCB10, HECA, R3HCC1L, DDX21, MAPKAPK2, PIGX, TPST2, NMT1, TRAPPC1, IDH1, COL15A1, DNTTIP1, FKBP4, USP25, KMO, SLFN13, IL6, LPL, RPS6KA2, PCDHA8, EIF3J, ZNF141, HPS4, PPP4R3A, VAMP3, RTP4, WDR17, PCDHA10, PDZK1, TMEM26, HAUS6, ADD2, MATN3, SHPRH, KCNC2, EREG, APOLD1, MAPK1, GYPA, EN1, NAB1, CEBPZ, RBCK1, RAB11FIP2, TPD52, MCM5, PTBP1, SPTLC1, ZBTB41, XRN2, GMEB2, ERBB4, USF1, EIF5B, ATXN1, ADD3, SLC9A9, DHX40, PABPC4, TM4SF1, EHF, RBIS, MARCKS, KANK4, DEPTOR, RNF182, CXCL1, SCN1A, PIANP, DHX58, PCDHA1, FIBCD1, PALD1, RASA1, BTN3A2, LTBP1, IMPA1, RASAL1, SGPP1, PEX5L, EYA4, LBH, UBE3C, ARHGAP5, IL33, ZFYVE26, ITPR1, STK38L, SUMF1, EPHA7, SNX9, TPRKB, JUN, PTX3, MARS2, LIPH, INSR, KIT, SERPINB11, RSPO1, SOST, EML4, RARRES1, IRF1, MBTD1, CNRIP1, SYNPR, SLC16A14, LMNB1, ARL2BP, SULT2A1, ERICH3, LURAP1L, SNCA, TAF5L, EXOC5, ELMOD1, SPTBN2, KIF11, TMEM167A, BLOC1S4, IL15RA, RYR2, CBLN4, NOS1AP, TBC1D2, SPRED2, RAB6A, KLHL42, TXNDC12, SMAD5, CEP126, NAE1, PTPN12, ERG28, PHLDA3, ELAC1, CETN3, CDC42EP3, APOBEC3F, RUNX3, DACT1, DYNLT3, SLC45A1, ARPC5, GLCE, REEP3, FCRL1, CORT, XKR6, HOXA9, ERMP1, ADRA2C, CSRP2, UBE2M, LCN2, SH3BP5, PSD2, PTGFR, PDCD4, HIBADH, SLITRK3, ARHGDIB, FHL1, CNN1, TENM2, KCNQ1, PRMT2, TSPAN14, ZNF652, TSPAN8, POLE4, TET2, PAIP2, SIGMAR1, TGFBR2, EDN2, ITSN2, ZNF611, ENPP6, TOR1AIP1, BHLHE40, PTGS2, SMC2, SETD7, ISG15, SLC6A14, NAP1L5, SLC15A1, F3, SLC6A9, ALDH5A1, UNC5D, CTH, ZEB1, CDKN1A, GIMAP8, UBP1, RAB34, TMX1, CLDN1, TTC19, RCN2, MMP7, STXBP5, HMGB1, RHOBTB1, TMCC3, DPPA4, NAGA, ROS1, SELENOW, HOXA13, YKT6, SYNPO2L, PDGFD, PDIA5, BTBD3, PLXNA2, VILL, SYNC, ADORA2B, CD6, NTN4, UNC45B, SLCO5A1, KCTD5, TOR2A, YWHAZ, FOXA2, BIRC3, SLC35G1, TFPI2, RUFY3, ITGAV, WNT5A, IFIT1, CDKL2, MAFF, RPS6KA1, PCDHAC1, TNFRSF11B, ARHGAP12, GDA, FGF2, B3GNT2, ONECUT2, DNAI4, ZNF423, CXCL5, CLP1, PCDHA12, DKK2, GLS, GPA33, FBXO40, SH3RF1, CBFB, BRCA1, PRMT2IP, DDX59, AHNAK2, HSPA1B, SPRYD4, PRDM1, RECK, GPR132, ALCAM, KCNA4, MTMR1, OSBPL8, UBASH3B, ATOSA, RANGAP1, FOXL1, GOLPH3L, CAPN7, CCDC178, DUSP4, NUDT21, ZFHX3, FAM184A, RHOBTB2, MAL2, MEX3C, BCL2L12, TNS3, FA2H, MAPK14, MATN2, DET1, ITGA6, CD46, RELA, ANKRD13C, SNAPC3, TRPC5, GLO1, MARCHF6, RNF150, EIF2S3, ATP8A2, FAM111B, MED21, IRAK1, FBXW11, CDC42SE2, DCHS1, ACSL5, DCLK2, SLC6A20, ZNF135

Column: pone.0022519.s005.csv--TFname
Caption: miRNAs, kinases and TFs as well as their interactions (Files S1, S2, S3, S4, **S5**)  TF-target relationships. The identified active TFs and their target genes (in addition to the direct miRNA target genes) provide a potential explanation for the majority of the observed differential expression in the 25 examined miRNA transfection experiments. The File S5 contains the active TF regulated target genes information. For more details see File S1.(CSV)  Click here for additional data file
Genes (88): ELK4, FOXO4, HLF, EGR1, MYB, NKX3-2, E2F1, CXADR, GABPA, HNF4A, FOXF2, ZNF423, SPIB, REL, AHR, FOXI1, TBP, SOX9, NFIL3, LMO2, SOX17, PRRX2, DDIT3, MYCN, NKX2-2, FOXQ1, PEX5, RORA, STAT1, NFE2, NR3C1, USF1, PLAU, IRF9, IRF1, ATF3, POU3F2, SRY, TFAP4, SPI1, ETV4, PAX5, HERPUD1, JUN, KLF4, MEIS1, CREB1, SRF, XBP1, ARNT, GATA2, HMGB1, SOX5, ZEB1, FOXD1, EP300, FOXL1, TFAP2A, SPZ1, FOXC1, RELA, YY1, FOXA2, ZNF143, NKX2-5, NR2F1, FOS, NHLH1, GATA3, SP1, GATA1, PAX6, ATF2, IRF2, MEF2A, MAFB, PAX2, FOSB, TP53, NFKB1, ID1, ESR1, FOXD3, EN1, NCKIPSD, MECOM, STAT5B, RUNX1
